Paper: PMC11476968
Source: Rummagene, which extracts columns of genes from supplementary tables. Genes are given as human symbols even where the study used another organism, and not in the table's order.

Column: 13059_2024_3411_MOESM3_ESM.xlsx-S2C_NK-Unnamed_5
Genes (2206): AASDH, ABCA13, ABCA4, ABCA7, ABCA9, ABCB5, ABCB8, ABCB9, ABCC12, ABCC4, ABCC5, ABCG1, ABCG2, ABCG4, ABHD13, ABHD16B, ABHD17C, ABHD8, ABI1, ABI3BP, ABO, ABTB1, ACACB, ACAD10, ACAP1, ACAP2, ACCSL, ACHE, ACIN1, ACOT13, ACOX3, ACP7, ACSS1, ACTA2, ACTN4, ACTRT1, ACTRT2, ACVR2A, ADAM15, ADAM17, ADAM18, ADAM32, ADAM9, ADAMTS1, ADAMTS14, ADAMTS18, ADAMTS19, ADAMTS7, ADAMTS9, ADAMTSL3, ADAP1, ADARB2, ADCY9, ADCYAP1R1, ADGRA1, ADGRB1, ADGRD1, ADGRE2, ADGRE3, ADGRF1, ADGRF3, ADGRF5, ADGRL4, ADGRV1, ADIRF, ADK, AFF1, AFG2A, AFM, AFP, AGBL1, AGBL2, AGER, AGMAT, AGPAT1, AGPAT5, AGR3, AHSP, AIF1, AIRIM, AKAIN1, AKAP12, AKAP13, AKAP7, AKT2, ALDH18A1, ALDH1A2, ALDH2, ALG12, ALK, ALMS1, ALPK3, AMD1, AMN1, AMPD2, AMPH, ANAPC2, ANGPT4, ANGPTL7, ANKDD1A, ANKDD1B, ANKFY1, ANKLE1, ANKMY1, ANKRD11, ANKRD17, ANKRD26, ANKRD31, ANKRD44, ANKRD45, ANKRD6, ANKS1A, ANO5, ANP32B, ANPEP, ANTXR1, ANTXRL, ANXA4, ANXA7, AOAH, AP2A2, AP4E1, AP5Z1, APMAP, APOBEC3C, APOD, APTX, AQP12B, AREG, ARFGEF1, ARHGAP15, ARHGAP26, ARHGAP27, ARHGAP28, ARHGAP31, ARHGAP40, ARHGAP45, ARHGEF18, ARHGEF38, ARID1B, ARID4B, ARL17B, ARL2BP, ARL6IP4, ARL8B, ARL9, ARMH2, ARNT2, ARPIN, ARRDC1, ART3, ART5, ASAP1, ASAP2, ASB1, ASB3, ASB6, ASB7, ASPSCR1, ATAD5, ATG16L1, ATG4C, ATL2, ATP10B, ATP11A, ATP11C, ATP13A3, ATP1A1, ATP2C2, ATP5F1C, ATP5MC2, ATP5MJ, ATP6V0D2, ATP6V1C2, ATP8A2, ATP8B1, ATXN1L, AVL9, AZIN1, B3GNT2, B3GNT3, B4GALT1, B4GALT6, BAG4, BANF2, BANK1, BANP, BATF3, BAZ1A, BCAR1, BCAS3, BCAS4, BCHE, BCL11A, BCL11B, BCL2, BCO2, BCR, BEAN1, BEND4, BHLHE40, BICC1, BLK, BMERB1, BMP7, BMP8A, BMPR1A, BNC2, BNIP3L, BOC, BOLL, BPGM, BPIFB6, BPNT2, BRAP, BRD9, BRF1, BRSK2, BRWD1, BSN, BSND, BST2, BTBD9, BTN2A1, BTN3A1, BTN3A2, BTN3A3, BTNL2, C11orf21, C11orf96, C12orf71, C14orf132, C14orf180, C16orf82, C16orf95, C17orf107, C18orf54, C19orf47, C19orf81, C1QTNF1, C21orf58, C2CD2L, C2CD5, C2orf81, C4BPA, C4orf50, C5, C5orf52, C5orf63, C6orf58, C6orf62, C9orf50, CABCOCO1, CABP1, CACNA1A, CACNA1C, CACNA1E, CACNA1S, CACNA2D1, CACNG2, CACNG8, CADM1, CALCOCO2, CALD1, CALN1, CALY, CAMK2G, CAMSAP1, CAP2, CAPG, CAPN10, CAPN14, CAPN8, CAPS2, CAPZA2, CAPZB, CARD8, CARS1, CASD1, CASP12, CASP6, CASP7, CASP9, CASS4, CATSPERB, CATSPERG, CBFA2T3, CCDC12, CCDC125, CCDC134, CCDC137, CCDC141, CCDC146, CCDC166, CCDC3, CCDC33, CCDC42, CCDC62, CCDC66, CCDC81, CCDC85C, CCHCR1, CCK, CCL2, CCNB1, CCND1, CCR1, CCR2, CCRL2, CCSER1, CCT6B, CD101, CD180, CD22, CD300LB, CD300LG, CD55, CD6, CD63, CD80, CD84, CD8A, CD8B, CD93, CDC123, CDC25B, CDC42EP3, CDCA8, CDH10, CDH13, CDH20, CDH23, CDH5, CDK5RAP3, CDK7, CDON, CDT1, CELA3A, CELA3B, CELF4, CELF6, CENPC, CENPE, CENPH, CENPN, CEP131, CEP85, CEPT1, CERS3, CERT1, CFAP20DC, CFAP210, CFAP251, CFAP46, CFAP52, CFAP70, CFAP73, CFAP92, CFDP1, CFL2, CGNL1, CH25H, CHAMP1, CHD1L, CHD9, CHMP4B, CHMP6, CHODL, CHPF, CHRNA2, CHRNA9, CHRNE, CHST10, CHST11, CIAPIN1, CIMAP1B, CIPC, CIROP, CISD1, CLCA1, CLCA2, CLCC1, CLCN7, CLCNKB, CLDN17, CLDN19, CLEC16A, CLEC17A, CLEC3A, CLIC5, CLIC6, CLIP1, CLMB, CLN8, CLPTM1, CMC2, CMTM7, CNDP2, CNGA3, CNGB1, CNN2, CNNM1, CNNM2, CNOT2, CNOT4, CNR2, CNST, CNTNAP2, CNTNAP5, COBL, COG7, COL11A2, COL16A1, COL21A1, COL23A1, COL24A1, COL26A1, COL27A1, COL4A2, COL5A1, COL9A1, COL9A3, COLQ, COPA, COPRS, COPS8, COPZ2, COQ3, CORIN, COX10, COX5A, CPAP, CPLX3, CPNE2, CPVL, CPZ, CRACD, CRACR2A, CRADD, CRB1, CRBN, CRCP, CREB3L1, CRHR1, CRKL, CRPPA, CRYGN, CRYL1, CSGALNACT1, CSGALNACT2, CSK, CSMD1, CSMD3, CST1, CST11, CST2, CST5, CST7, CSTL1, CSTPP1, CTNNA1, CTNNA3, CTNND1, CTRB2, CTRL, CTSD, CTSG, CTSO, CTTNBP2NL, CTXND1, CUEDC2, CUX1, CUX2, CX3CR1, CXCL12, CXXC1, CYFIP2, CYP1A2, CYP2A13, CYP2B6, CYP2D6, CYP2D7, CYP2F1, CYP4F2, CYP4V2, CYSLTR2, CYYR1, D2HGDH, DAAM1, DAAM2, DAB1, DAB2IP, DACH1, DAO, DAXX, DBF4B, DCAF17, DCAKD, DCDC2C, DCLK1, DCPS, DCST2, DCTD, DCTN1, DDA1, DDB2, DDHD1, DDI2, DDR1, DDX6, DEF8, DEFA4, DEGS2, DELE1, DENND3, DENND4A, DEPDC4, DGKD, DHX29, DHX35, DHX37, DIO1, DIP2A, DIP2C, DIPK2A, DISC1, DISP2, DISP3, DIXDC1, DLC1, DLD, DLG1, DLGAP2, DMBX1, DMRTB1, DNAAF1, DNAH12, DNAH14, DNAH17, DNAH3, DNAH8, DNAH9, DNAJA2, DNAJB6, DNAJC12, DNAJC16, DNAJC9, DNM2, DNMT3B, DNTT, DNTTIP2, DOCK5, DOK2, DOK7, DPAGT1, DPYS, DRAM2, DRC3, DRC8, DRD1, DSTYK, DTNBP1, DTX3L, DUS2, DUSP10, DUSP12, DUSP3, DYNC2H1, DYNC2I1, DYNLT1, DYNLT2, DYRK3, DYTN, DZANK1, DZIP1L, E2F7, EBF1, ECD, ECE1, EEFSEC, EEPD1, EFCAB13, EFNA5, EGFR, EHBP1, EHD4, EHMT1, EHMT2, EIF1B, EIF2B3, EIF3H, EIPR1, ELAVL4, ELF5, ELFN2, ELMO1, ELMOD1, ELOVL5, EMC1, EMID1, ENGASE, ENKUR, ENOX1, ENPEP, ENPP2, ENPP4, ENPP5, ENPP6, ENTPD1, ENTR1, ENTREP1, EPB41L4B, EPG5, EPHA4, EPHA7, EPHA8, EPHB1, EPHB3, EPHB4, EPHX2, EPS8L1, EPS8L2, EPYC, ERC2, ERI1, ERICH1, ERV3-1-ZNF117, ESPNL, ESR1, ESYT2, ETS1, EVA1A, EVI5, EXD1, EXOC2, EXOC4, EXOC5, EXOC6B, EXOSC10, EXT1, EXTL3, F13B, F2RL3, FAAH, FAAP20, FAM107B, FAM110C, FAM117A, FAM120B, FAM13C, FAM149B1, FAM174B, FAM219B, FAM50B, FAM78B, FANCC, FARP1, FASTKD1, FASTKD2, FAT3, FBLN2, FBP1, FBP2, FBRSL1, FBXL13, FBXL7, FBXO17, FBXO33, FBXW11, FBXW2, FCN1, FCRL4, FCRL6, FCRLB, FER1L6, FERRY3, FFAR1, FGF12, FHIP1A, FHIT, FIGN, FKBP14, FKBP5, FKBP6, FLI1, FLII, FLVCR1, FMN1, FNBP1, FNBP4, FNIP1, FOLH1, FOSL1, FOXE1, FOXI3, FOXK1, FOXN3, FREM3, FRMD4A, FRMD4B, FRMD5, FRRS1, FRS2, FSCB, FSD1, FSIP2, FSTL4, FUOM, FUT8, FXYD4, FYB1, FYCO1, FYTTD1, FZD2, GAB1, GAB2, GABBR1, GABBR2, GABRG1, GAD2, GALM, GALNT9, GALNTL6, GAREM2, GART, GAS7, GBP1, GBP2, GBP5, GCC2, GCFC2, GCLM, GDAP2, GDF5, GDPD4, GET3, GFI1, GFRA1, GFRAL, GGA1, GGCT, GGTA1, GGTLC1, GIMAP6, GIPC2, GJB6, GLB1, GLB1L3, GLDC, GLI2, GLIPR1, GLIPR1L2, GLIS2, GLMN, GLP2R, GLRX3, GLUL, GLYR1, GM2A, GMDS, GMNN, GNA12, GNG2, GNLY, GNPNAT1, GOLGA3, GOSR2, GOT1, GOT2, GP1BA, GPAM, GPBP1, GPC1, GPCPD1, GPD2, GPR141, GPR149, GPR176, GPR19, GPR26, GPR35, GPRC5C, GPRIN1, GPX5, GPX6, GRAMD1A, GRAMD1B, GRAMD4, GRB10, GREB1, GREB1L, GRID1, GRID2, GRIN1, GRINA, GRM4, GRM6, GRM8, GSDMD, GSPT1, GSTM2, GSTM4, GTF2H5, GTPBP3, GTPBP4, GUCY1A1, GULP1, GYPB, GZMH, H2AX, H2AZ2, H4C11, HAAO, HABP2, HAO1, HAVCR1, HDAC4, HDHD2, HDIP1, HEATR4, HEBP2, HECW2, HEMGN, HERPUD2, HEXA, HEY1, HFE, HGS, HGSNAT, HHIPL2, HINFP, HIP1, HK2, HLA-A, HLA-B, HLA-C, HLA-DOB, HLA-DPA1, HLA-DPB1, HLA-DQA1, HLA-DQA2, HLA-DQB1, HLA-DQB2, HLA-DRA, HLA-DRB1, HLA-DRB5, HLA-E, HLA-F, HLA-G, HLCS, HMG20A, HMGN1, HOMER2, HOOK2, HOOK3, HOPX, HPD, HPS1, HPS3, HPSE2, HRAS, HS2ST1, HS3ST3A1, HSD17B3, HSD17B4, HSDL1, HSF2, HSPA9, HSPB1, HSPH1, HTATIP2, HTD2, HTR2A, HTR3D, HTRA3, HTT, IAH1, ICA1, ID2, IDI1, IFT25, IFT88, IGF2BP2, IKZF1, IL18, IL1A, IL1R1, IL1RAP, IL1RAPL1, IL20RA, IL23R, IMMT, IMPG1, INCENP, ING1, INO80, INPP4A, INPP5A, IPMK, IQGAP2, IQSEC1, IRF6, IRF8, IRF9, ISG20, IST1, ITGA11, ITGA3, ITGAX, ITGB2, ITGB5, ITIH1, ITIH3, ITIH4, ITPR1, ITPR2, ITPR3, ITPRIPL1, ITSN1, IVD, JADE1, JAK3, JAKMIP3, JAM3, JAZF1, JRK, KALRN, KANSL1, KANSL3, KARS1, KAT14, KAT7, KATNAL2, KBTBD12, KCNA3, KCNAB1, KCNAB2, KCND2, KCNG2, KCNH5, KCNH8, KCNJ8, KCNMA1, KCNN3, KCNN4, KCNQ5, KCNT1, KCTD13, KCTD16, KDM2B, KDR, KDSR, KGD4, KIAA0753, KIAA1328, KIF15, KIF16B, KIF18B, KIF26B, KIF2B, KIF2C, KIF5B, KIRREL3, KLB, KLF10, KLF13, KLHDC7B, KLHL25, KLHL36, KLRD1, KNDC1, KPNA2, KPNA3, KRAS, KRT1, KRT25, KRT3, KRT36, KRT40, KRT76, KRT77, KRT78, KRT8, KRTAP11-1, KRTAP4-6, KRTAP5-4, KRTAP5-5, KRTAP5-7, KRTAP7-1, KRTAP9-6, KSR1, KSR2, KYNU, L3MBTL4, LAMA3, LAMA4, LAMB1, LAMP3, LANCL2, LAP3, LARGE1, LARP4B, LCA5, LCLAT1, LDAF1, LDAH, LDB2, LDLR, LDLRAD3, LDLRAD4, LEP, LGALS1, LGALS8, LGMN, LHFPL2, LHFPL3, LIG4, LIMS1, LINC02210-CRHR1, LINGO1, LMAN1L, LMBRD2, LMF1, LMOD2, LMOD3, LMTK1, LMTK2, LNPK, LOC400499, LONRF2, LOXL1, LPIN3, LPL, LRATD2, LRBA, LRCH1, LRP12, LRP4, LRP6, LRP8, LRRC20, LRRC27, LRRC37B, LRRC4C, LRRC58, LRRC74A, LRRC8C, LRRFIP1, LRRTM4, LSAMP, LSM14B, LSP1, LSS, LTF, LUZP1, LUZP2, LY6L, LYL1, LYLDT1, LYPD6, LYPD8, LYZL4, LZTS1, M1AP, MACROD1, MACROD2, MAD1L1, MAFB, MAGEE2, MAGI1, MAGI3, MAN2A1, MANBAL, MAP10, MAP3K10, MAP3K20, MAP3K7, MAP3K8, MAP4K4, MAP6D1, MAPK13, MAPK4, MAPKAPK2, MAPKAPK5, MAPKBP1, MAPRE2, MAPT, MARCHF2, MARCHF3, MAS1L, MASP1, MAST1, MAST4, MATN1, MAU2, MBD3L2B, MBD5, MBNL2, MBOAT1, MBTPS1, MC1R, MCCD1, MCHR2, MCM2, MCM3AP, MCU, MDH1B, MDH2, ME3, MEAK7, MED10, MED18, MED24, MED6, MEGF10, MEI1, MERTK, MESP2, METTL8, MFGE8, MFSD2B, MGA, MGARP, MGAT3, MGAT4C, MGLL, MGMT, MGRN1, MGST3, MICAL3, MICALL1, MICALL2, MICB, MICU1, MINK1, MINPP1, MIPEP, MKNK1, MLC1, MLPH, MLYCD, MMD2, MMP16, MMRN2, MMS22L, MNT, MOB1B, MOB3C, MOG, MORC2, MOV10L1, MPEG1, MPI, MPP3, MPP7, MPRIP, MPV17L, MRGPRD, MRGPRE, MRGPRX1, MROH5, MROH8, MRPL14, MRPL21, MRPL34, MRPL46, MRPL48, MRPS11, MRPS12, MRPS18A, MRPS28, MSRA, MSS51, MT3, MTCL1, MTDH, MTERF4, MTMR12, MTMR14, MTMR3, MTMR9, MTOR, MTPN, MTREX, MTUS1, MTUS2, MTX2, MUC3A, MUC6, MVK, MYB, MYBPC1, MYBPC3, MYH11, MYH15, MYL7, MYLK4, MYO19, MYO3B, MYO5B, MYOM2, MYRIP, MYSM1, N4BP3, NAA60, NABP2, NADSYN1, NAGA, NALCN, NANOS3, NANP, NAPG, NAPRT, NARF, NAT10, NAV2, NAV3, NBAS, NBEAL2, NBPF19, NCAPD2, NCAPD3, NCAPG2, NCF4, NCKAP5, NCOA2, NCOA7, NDC80, NDUFA6, NDUFAF1, NDUFAF5, NEB, NECTIN1, NEDD4L, NEK4, NETO2, NEURL4, NEUROD6, NFATC3, NFKBIB, NFXL1, NHERF2, NIFK, NINL, NKAIN3, NKAIN4, NKD1, NKIRAS1, NKX1-1, NKX2-3, NLK, NME8, NMT1, NMUR2, NOD1, NODAL, NOL10, NOS3, NOSTRIN, NOTCH4, NOX5, NPAS2, NPFFR1, NPHP4, NPL, NPLOC4, NPSR1, NPY, NPY2R, NR3C1, NR5A2, NRF1, NRGN, NRP1, NRXN1, NSL1, NSUN4, NT5C2, NT5E, NTMT1, NTPCR, NUAK1, NUDT13, NUMB, NUP155, NUP160, NUP205, NUP210, NUSAP1, NXT1, OCA2, ODF2L, ODR4, OGFOD3, OGFRL1, OIT3, OPA1, OPLAH, OPTN, OR10A5, OR10C1, OR10G4, OR10G7, OR10S1, OR11A1, OR12D1, OR12D2, OR13A1, OR14J1, OR1J2, OR2AG1, OR4A47, OR4S1, OR51B5, OR52E4, OR52E5, OR56A3, OR5AK2, OR5V1, OR8S1, OSCP1, OSR1, OTOP1, OTOR, OVOL1, OVOL2, OXLD1, P2RX4, P2RX7, P3H1, P4HA1, PACS2, PADI1, PAICS, PAK4, PAPLN, PAPSS2, PAQR8, PARL, PARP10, PARP15, PARP4, PARP8, PASK, PATJ, PAWR, PC, PCBP3, PCDH1, PCDH15, PCDHB16, PCID2, PCNT, PCNX1, PCTP, PDCD6IP, PDE10A, PDE6B, PDE6G, PDE7A, PDE8B, PDGFD, PDGFRL, PDIA6, PEAR1, PEMT, PET117, PFKP, PHACTR2, PHACTR4, PHETA2, PHGR1, PHLDA3, PHYHIPL, PI4K2B, PICALM, PID1, PIGN, PIK3R6, PIKFYVE, PINX1, PITPNB, PITPNM2, PITPNM3, PIWIL3, PKD1, PKD1L1, PKD1L3, PKD2, PKDCC, PKIB, PKIG, PKP1, PLA2G12A, PLA2G12B, PLA2G4D, PLA2G5, PLA2G6, PLAA, PLB1, PLCD3, PLCH2, PLCL1, PLD2, PLD3, PLD5, PLEC, PLEK, PLEKHA4, PLEKHA8, PLEKHG4B, PLEKHG6, PLEKHM1, PLEKHO2, PLIN5, PLK2, PLK3, PLK5, PLLP, PLPP1, PLXNA4, PLXNC1, PM20D2, PMEL, PMS1, PNKD, POFUT2, POGLUT1, POLE4, POLL, POLR1H, POLR3F, POLR3K, PON2, POR, POT1, POTEA, POU2AF1, POU4F2, POU5F1, PPARD, PPARGC1A, PPAT, PPCDC, PPFIBP2, PPIA, PPIF, PPIG, PPP1R11, PPP1R12A, PPP1R13L, PPP1R14A, PPP1R15A, PPP1R16B, PPP1R7, PPP2R1A, PPP2R2B, PPP2R5C, PPP3CA, PPP3CB, PPP3CC, PPP4R2, PPP6R3, PRAG1, PRAP1, PRCP, PRDM16, PREX1, PRKAA2, PRKAB1, PRKAG2, PRKCA, PRKCE, PRKCZ, PRKN, PRLR, PRMT3, PROM2, PRP4K, PRPF18, PRPSAP1, PRPSAP2, PRR12, PRR15L, PRRC1, PRRC2B, PRRX1, PRSS23, PRSS36, PRUNE1, PSAP, PSAT1, PSD3, PSG2, PSG5, PSG8, PSMB1, PSMC3, PSMD13, PSMD5, PSMD8, PSMD9, PSME3IP1, PSMG1, PSORS1C1, PTCH2, PTGER4, PTGIS, PTGS2, PTPN1, PTPN14, PTPN18, PTPN4, PTPN5, PTPRG, PTPRN2, PTPRT, PTTG1IP, PURB, PUS1, PXDC1, PXDN, PXK, PXYLP1, PYM1, PYROXD2, QRICH2, QSOX1, QTGAL, RAB19, RAB33B, RAB5B, RAB6A, RAB7A, RABGAP1L, RAD51B, RAD54L, RAD54L2, RADIL, RAET1L, RALGAPA2, RANBP10, RANBP3L, RAP1A, RAP1GAP, RAPGEF6, RASAL1, RASGEF1A, RASSF10, RASSF8, RASSF9, RBBP9, RBFOX3, RBL1, RBM11, RBM23, RBM26, RBM38, RBM44, RBM5, RBPJ, RC3H1, RCAN1, RCHY1, REC8, RECK, REELD1, RELCH, REM2, RET, RFT1, RGL1, RGL2, RGS12, RGS6, RGS7, RGS9BP, RHBDD2, RHBDF2, RHOD, RIBC2, RIMBP2, RIPOR2, RMND1, RNASE2, RNASEH2C, RNF103-CHMP3, RNF151, RNF152, RNF169, RNF17, RNF170, RNF212, RNF32, RNF39, ROBO4, RP1L1, RPH3A, RPL17, RPN1, RPP14, RPP21, RPS6KA1, RPS6KA2, RPS6KA4, RPTOR, RPUSD4, RRM2, RSPRY1, RSRC1, RSU1, RUFY1, RUNX2, RUVBL1, RXRA, RYR1, RYR2, RYR3, S100A10, SAG, SAMD4A, SAMSN1, SARDH, SARNP, SASH1, SBF2, SC5D, SCAMP2, SCAMP5, SCAND3, SCAP, SCARB1, SCCPDH, SCEL, SCFD2, SCGB1A1, SCN11A, SCN2B, SCN4A, SCN7A, SCNN1G, SCRN1, SDF2, SDF4, SDK1, SEC16A, SEC23B, SEC24B, SEL1L2, SELENOF, SELENOI, SELPLG, SEM1, SEMA3A, SEMA4F, SEMA5A, SEMA6A, SEMA6B, SEMA7A, SENP1, SENP2, SEPSECS, SEPTIN9, SERBP1, SERINC1, SERINC2, SERINC3, SERP2, SERPINA1, SERPINB1, SERPINB10, SERPINB13, SERPINB3, SERPINB7, SERPINC1, SERPINE2, SESTD1, SETD4, SFMBT1, SFTPB, SFXN2, SGCD, SGMS1, SH3BP2, SH3GLB1, SH3GLB2, SH3PXD2A, SH3RF3, SH3YL1, SHE, SHH, SHISA9, SHMT1, SIGLEC11, SIGLEC14, SIGLEC15, SIL1, SIN3B, SIPA1L1, SIPA1L2, SIPA1L3, SIRAL2, SIRPG, SIRT2, SIRT3, SKA1, SKI, SKOR2, SLAIN1, SLC10A6, SLC12A3, SLC12A5, SLC12A7, SLC12A8, SLC12A9, SLC13A3, SLC1A3, SLC25A48, SLC28A3, SLC2A12, SLC2A13, SLC2A4, SLC2A9, SLC35B3, SLC35F2, SLC35F4, SLC37A1, SLC38A7, SLC41A3, SLC44A4, SLC4A5, SLC66A2, SLC6A15, SLC7A5, SLC8A1, SLC9A8, SLC9C1, SLC9C2, SLC9D1, SLCO3A1, SLCO6A1, SLIT3, SLX4, SMAD1, SMARCA5, SMARCB1, SMC1B, SMDT1, SMIM19, SMIM20, SMIM40, SMNDC1, SMOC1, SMOC2, SMTNL2, SMYD3, SNAP23, SNAP25, SNAP29, SNAPIN, SNCA, SND1, SNED1, SNF8, SNRPG, SNX1, SNX5, SNX6, SOCS5, SOCS6, SOHLH1, SORBS1, SORBS2, SORCS1, SOST, SOSTDC1, SOX30, SOX6, SPAG16, SPAG17, SPATA18, SPATA31E1, SPATA45, SPATC1, SPATC1L, SPATS2L, SPDYE4, SPEF2, SPIN1, SPINT2, SPIRE2, SPMAP2L, SPMIP3, SPNS3, SPP2, SPPL2C, SPRED2, SPRED3, SPRR1B, SPRR2D, SPRR2E, SPRR3, SPRY4, SPTA1, SPTBN1, SRBD1, SRC, SRD5A2, SRD5A3, SREBF1, SREBF2, SRGN, SRM, SRRM3, SRRT, SRSF12, SS18, SSBP3, SSBP4, SSC4D, SSH1, SSMEM1, SSR3, SSTR1, ST18, ST3GAL1, ST6GALNAC1, ST7, ST8SIA2, STAM, STAMBPL1, STARD9, STAT3, STAT4, STC2, STEAP3, STH, STIMATE, STK24, STK32C, STK35, STK38L, STMN4, STMND1, STOML1, STOML3, STON1-GTF2A1L, STPG2, STPG4, STX2, STXBP6, STYX, STYXL1, SUB1, SUCLG2, SULF2, SUMF1, SUN3, SUSD6, SUZ12, SVOP, SYCE1L, SYCE3, SYCN, SYCP2L, SYN3, SYNDIG1, SYNE2, SYNE3, SYNGR1, SYNPO2L, SYT3, SYT4, TAAR1, TAAR2, TAB1, TACR1, TACSTD2, TAF1B, TAF1C, TAF3, TAF4, TAGAP, TALDO1, TANC1, TANK, TASOR, TBC1D10B, TBC1D22A, TBC1D2B, TBC1D5, TBC1D8, TBCA, TBCD, TBL3, TBPL1, TBX15, TBX3, TC2N, TCF19, TCF20, TCF7L1, TCF7L2, TCP11, TCP11L1, TCTN3, TDRD10, TDRD15, TDRD3, TEAD4, TEFM, TENM4, TENT4A, TENT5C, TERF2IP, TESK2, TET2, TEX29, TEX44, TFAP2C, TFAP4, TFPI, TG, TGFBR3, TGIF2LX, TGIF2LY, THEM5, THG1L, THNSL2, THSD1, THSD4, THUMPD2, TIAM2, TIFAB, TIGD5, TIMMDC1, TIRAP, TK1, TK2, TLE4, TLE7, TLN2, TM4SF5, TM9SF1, TMC7, TMCC3, TMCO6, TMEM120A, TMEM163, TMEM17, TMEM170A, TMEM178B, TMEM181, TMEM229B, TMEM268, TMEM275, TMEM38B, TMEM39A, TMEM51, TMEM67, TMEM98, TMOD1, TMPRSS3, TNFRSF13B, TNFRSF9, TNFSF13B, TNKS, TNR, TNS1, TNS3, TNXB, TOM1L2, TOMM7, TOP1, TOP3A, TOR1A, TOX, TP53, TP53INP2, TP63, TPBG, TPCN1, TPD52, TPM1, TPPP, TPRN, TPSAB1, TPSD1, TPTE2, TRABD, TRAF3, TRAK1, TRAPPC9, TRERF1, TRIB1, TRIM15, TRIM26, TRIM31, TRIM36, TRIM38, TRIM39, TRIM40, TRIM47, TRIM49, TRIM49B, TRIM50, TRIM64C, TRIP6, TRMO, TRMT44, TRMT9B, TRMU, TRNAU1AP, TRPC4AP, TRPC6, TSBP1, TSC2, TSC22D1, TSEN15, TSKU, TSNARE1, TSPAN19, TSPAN8, TSPEAR, TTC28, TTC29, TTC34, TTC39C, TTC7B, TTK, TTLL11, TTLL12, TTLL13, TTLL5, TTLL9, TUBB3, TULP1, TULP4, TXNL1, TXNRD2, UBAC1, UBD, UBE2G1, UBE2H, UBE2I, UBE2Q2, UBE3C, UBN1, UBR3, UBR4, UBXN2B, UGDH, UGP2, UGT3A2, ULBP3, ULK2, UMPS, UNC5D, UNC80, UQCRH, URB1, URGCP-MRPS24, USP29, USP36, USP4, USP43, USP54, UTF1, UTP23, UTP6, UTRN, UTS2, UTS2B, UVRAG, VANGL1, VAT1L, VAV2, VAX2, VEGFC, VIT, VNN1, VNN2, VPS18, VPS26A, VPS54, VTCN1, VWA5B2, VWC2L, VWDE, WBP1L, WBP2NL, WDR1, WDR17, WDR27, WDR37, WDR41, WDR47, WDR48, WDR72, WDR73, WDR76, WFDC2, WFDC3, WFDC6, WFS1, WIPF3, WNK1, WNK2, WWOX, WWP2, XAF1, XCR1, XIRP2, XPNPEP1, XRCC4, XXYLT1, XYLT1, YBEY, YEATS2, YIF1B, YIPF1, YWHAG, YY1, YY1AP1, ZBBX, ZBTB14, ZBTB16, ZBTB41, ZBTB46, ZBTB49, ZBTB9, ZC3H3, ZCCHC4, ZCCHC8, ZDHHC14, ZDHHC20, ZDHHC22, ZDHHC7, ZEB1, ZFAND6, ZFAT, ZFP1, ZFP2, ZFP57, ZFP90, ZFYVE27, ZFYVE28, ZHX3, ZNF107, ZNF138, ZNF155, ZNF19, ZNF212, ZNF229, ZNF23, ZNF253, ZNF354B, ZNF383, ZNF423, ZNF429, ZNF454, ZNF460, ZNF486, ZNF496, ZNF500, ZNF502, ZNF511, ZNF517, ZNF518B, ZNF519, ZNF536, ZNF543, ZNF564, ZNF573, ZNF583, ZNF607, ZNF639, ZNF667, ZNF671, ZNF679, ZNF682, ZNF697, ZNF706, ZNF718, ZNF722, ZNF727, ZNF730, ZNF735, ZNF736, ZNF746, ZNF771, ZNF774, ZNF776, ZNF783, ZNF800, ZNF821, ZNF90, ZNF92, ZNRF1, ZP2, ZSCAN22, ZSWIM4, ZSWIM5, ZSWIM9, ZYG11B, ZZEF1

Column: 13059_2024_3411_MOESM3_ESM.xlsx-S2F_Gran-Unnamed_5
Genes (1227): AATF, ABCA4, ABCB1, ABCB4, ABCC11, ABCC12, ABCC3, ABHD14A-ACY1, ABL2, ABLIM2, ACBD4, ACER2, ACLY, ACOT11, ACOX3, ACOXL, ACYP2, ADAM15, ADAMTS2, ADAMTSL2, ADARB2, ADCY8, ADCY9, ADGRE3, ADGRF3, ADGRG1, ADGRG3, ADGRG5, AFF4, AGO2, AGPAT4, AGR2, AGR3, AHNAK, AHR, ALCAM, ALDH1B1, ALG10, ALG8, AMD1, ANAPC1, ANK1, ANKFN1, ANKH, ANKRD11, ANKRD31, ANKRD33, ANKRD45, ANKRD54, ANO3, ANXA13, AOC2, AOX1, AP1M1, APBB2, APPL1, AQP12B, AQP5, ARAP3, ARHGAP10, ARHGAP45, ARHGEF28, ARHGEF3, ARHGEF37, ARHGEF4, ARPC2, ARVCF, ASAP1, ASB14, ASCC1, ASGR2, ASNS, ASPG, ATG16L1, ATP2C1, ATP5MJ, ATP6V0A1, ATP6V0C, ATP6V0D2, ATP6V1C2, ATP8A1, AURKAIP1, AVEN, AXDND1, B3GALT6, B9D2, BAG3, BAHCC1, BAIAP2, BAIAP2L2, BATF3, BAZ2A, BCAR3, BCL2L11, BEND7, BEST3, BHLHE23, BICRAL, BIRC7, BNIP3, BOC, BPHL, BRD1, BRD2, BRD7, BRSK2, C15orf61, C19orf44, C1QL1, C1QTNF6, C1orf210, C1orf87, C4BPA, CABCOCO1, CABLES2, CABP7, CACNA1A, CACNA1C, CACNA1D, CACNB1, CACNG3, CADM4, CALR3, CAND2, CAPN2, CAPN8, CAPZA3, CARD10, CARD14, CARMIL1, CARS1, CARS2, CASK, CASP10, CASP7, CATSPER4, CAVIN3, CBY1, CBY3, CCDC117, CCDC146, CCDC170, CCDC178, CCDC182, CCDC188, CCDC191, CCDC3, CCDC33, CCDC40, CCDC43, CCDC86, CCDC93, CCKAR, CCL17, CCL21, CCND1, CCNL2, CCSER2, CCT2, CCT6B, CD24, CD300LB, CD5, CD6, CD81, CD96, CDC16, CDC42EP1, CDH18, CDH4, CDK12, CDK19, CDKAL1, CDKN1B, CDKN1C, CDT1, CEACAM21, CEACAM5, CELF2, CELSR3, CEMIP, CENPL, CEP135, CEP350, CEP70, CERK, CETP, CFAP144, CFAP161, CFAP44, CFAP57, CFAP92, CFAP95, CFLAR, CHD5, CHERP, CHLSN, CHMP3, CHMP6, CHODL, CHRNA4, CHRNA9, CHTF18, CIB3, CIB4, CIMAP1C, CIMAP3, CKB, CLASP1, CLDN5, CLEC12A, CLEC1A, CLEC7A, CLIC4, CLK1, CLNS1A, CMIP, CNBD1, CNEP1R1, CNGB1, CNGB3, CNP, CNTD1, CNTFR, CNTN5, CNTROB, COASY, COBLL1, COG6, COL11A2, COL13A1, COL15A1, COL20A1, COL23A1, COL4A1, COL4A2, COL9A3, COMT, COPG1, COQ8A, COX4I2, CPAMD8, CPLX1, CPNE2, CPPED1, CPSF6, CPTP, CPZ, CRACD, CREBBP, CRMP1, CRYGN, CRYGS, CSF1, CSF3R, CSGALNACT1, CTNNA3, CTSC, CUL2, CUL9, CYLD, CYP2A13, CYP2B6, CYP2D7, CYP2F1, CYP2J2, CYP2S1, CYP4F11, CYP4F12, CYP4F2, CYTH3, CYTH4, DAB1, DAB2IP, DACH1, DACT2, DAGLB, DAPK2, DARS2, DAZL, DBF4B, DCAF10, DCAF12, DCAKD, DDX18, DEFB115, DEFB116, DEFB118, DEFB121, DEFB123, DEFB124, DEGS1, DENND6A, DERL1, DGKD, DIDO1, DLGAP2, DLK2, DNAAF19, DNAH1, DNAH12, DNAH14, DNAH2, DNAJB6, DNAJB8, DNAJC25, DOCK5, DOK4, DORIP1, DPYSL4, DPYSL5, DRC4, DRC7, DRD3, DSCAML1, DSP, DUSP15, DVL1, DYNC1I2, ECE1, ECHDC3, ECPAS, EDNRA, EEF1A2, EEFSEC, EFCAB12, EFCAB6, EFR3A, EFTUD2, EIF1, EIF2S3B, EIF3L, EIF4A3, ELAPOR2, ELFN2, ELOVL1, EMC4, EMID1, EML2, EMP2, EMSY, ENDOV, EP400, EPAS1, EPHA6, EPHB1, EPHB6, EPS15L1, ERCC4, ERICH4, ERV3-1-ZNF117, ESYT3, ETFA, ETS1, EVI5, EXOC2, EXOSC3, EXTL1, EYA1, EZH1, F2R, FABP2, FAM107B, FAM161A, FAM163A, FAM187A, FAM193A, FAM227A, FAM234B, FAM32A, FAM53A, FANCM, FARSA, FAT3, FBRSL1, FBXL20, FBXL7, FBXO22, FBXO28, FBXO34, FCHSD1, FCRLA, FCRLB, FEZ2, FGD4, FGF1, FGFR3, FGFRL1, FGGY, FHL5, FKBP3, FLYWCH1, FNBP1, FOXI3, FOXL2NB, FOXN3, FRMD1, FRMD4A, FRMPD1, FRS2, FXR2, FYB2, GAA, GABARAPL1, GABBR2, GABRR1, GAK, GAL3ST1, GALR3, GARIN5B, GAS6, GAST, GCAT, GCDH, GCSAML, GDAP1, GFAP, GGA1, GGT1, GGTA1, GID8, GIMD1, GINS2, GJC1, GJD2, GLT6D1, GLT8D1, GLYCTK, GMDS, GMEB2, GNA15, GNB1, GNB1L, GNL3, GORASP2, GPC2, GPIHBP1, GPR19, GPR35, GPRC5A, GRAMD1C, GRB14, GREB1, GRHPR, GRIK3, GRIP1, GRK5, GRM3, GRM5, GRM6, GRXCR1, GSAP, GSDMA, GSE1, GSG1, GSR, GTF3C6, H1-0, H3-3A, HABP2, HADHB, HAP1, HAUS8, HAVCR1, HDAC4, HELB, HESX1, HEXIM1, HEXIM2, HFE, HIF3A, HIGD1B, HK1, HLA-B, HLA-DMB, HM13, HMCES, HMCN1, HMGA2, HNMT, HNRNPH1, HOOK1, HOOK2, HOPX, HOXD1, HS6ST1, HSD3B1, HSF5, HTT, ID1, IFNLR1, IFT122, IFT70A, IKBKB, IL11, IL16, IL23R, IL27, IL2RB, IL34, IMP3, ING2, INPP5A, INPP5F, INSIG2, INTS4, IP6K2, IQCF1, IQCF2, IQGAP2, IQSEC1, IQSEC3, IRAK3, IRF1, IRF2BPL, IRS2, ISL2, ISM2, ITGAM, ITIH1, ITPKB, JADE2, JAG2, JAKMIP3, JAML, JPH1, KAT6A, KATNB1, KCNAB3, KCNK3, KCNN3, KCNQ1, KCNQ2, KCNQ3, KCNQ5, KCNS3, KCTD14, KDM3A, KEL, KIAA1217, KIF18B, KIF1A, KIF24, KIR3DL2, KLC1, KLF2, KLHDC3, KLHDC7A, KLHL20, KLHL25, KLHL32, KLK3, KLRC1, KLRC2, KLRC3, KLRC4-KLRK1, KLRD1, KMT2A, KPNA6, KREMEN1, KRT13, KRT31, KRT32, KRT35, KRT39, KRT40, KRT5, KRT6A, KRT6B, KRT6C, KRT74, KRT80, KRT82, KRT84, KRTAP1-1, KRTAP1-3, KRTAP1-4, KRTAP1-5, KRTAP2-1, KRTAP2-2, KRTAP2-3, KRTAP4-12, KRTAP4-6, KRTAP4-8, KRTAP9-2, KSR2, LAMA5, LBP, LCK, LDLRAD3, LEAP2, LGALS1, LGALS2, LHFPL3, LHX1, LIAT1, LIMS2, LIN7C, LLPH, LMF1, LMNB2, LMTK1, LOC100996750, LOC400499, LOC730098, LOXL2, LPP, LRBA, LRCOL1, LRP6, LRRC10, LRRC27, LRRC30, LRRC74A, LSM10, LSM14B, LSM3, LSM7, LY96, LYRM7, MACROH2A2, MAD1L1, MAEA, MAGEE1, MALRD1, MAN1C1, MANSC1, MAP1B, MAP2K5, MAP3K10, MAP3K4, MAPK12, MAPK4, MARK1, MAST1, MBD4, MBD5, MBTPS1, MCAT, MCMBP, MDGA2, MED16, MED26, MEIOC, MERTK, METTL8, MEX3C, MFNG, MGMT, MICALL1, MIS18BP1, MKLN1, MKX, MLX, MLYCD, MPPED1, MPPED2, MPZL3, MRAS, MRGBP, MRGPRE, MRGPRG, MRGPRX2, MROH9, MRPS15, MS4A13, MS4A14, MS4A18, MS4A5, MS4A6A, MS4A8, MSGN1, MSH4, MTARC1, MTMR12, MTMR4, MTSS1, MXRA8, MYEOV, MYO18B, MYO1A, MYO1D, MYO7A, MYO9B, MYOF, MYRFL, NANOS1, NAP1L4, NAT1, NBR1, NDUFB9, NDUFC2-KCTD14, NEFH, NEK11, NEK4, NEU4, NFASC, NFIX, NHSL1, NIBAN2, NIFK, NISCH, NKAIN4, NKD1, NKX1-1, NKX6-2, NLRP10, NLRP11, NME9, NOD2, NOXRED1, NPAS2, NPHS1, NPHS2, NPR3, NPTX1, NR1D1, NR3C2, NRG4, NRP1, NSG1, NSMCE2, NSUN7, NT5DC2, NTN1, NTSR1, NUP155, NUP210, NUP50, NUP98, NUPR2, NVL, NWD1, NXPH2, OAS2, OC90, ODAD2, ODAD4, ODF1, ODR4, OGFR, OLFML1, OR10A3, OR10A6, OR10G3, OR14A16, OR14A2, OR14C36, OR1A1, OR1C1, OR2B11, OR2C3, OR2G3, OR2M2, OR2M3, OR2M4, OR2M7, OR2T1, OR2T12, OR2T33, OR2T6, OR2T8, OR2W3, OR4E1, OR5P2, OR5P3, OR6F1, OR6J1, OSBPL5, OSBPL6, OSCP1, OTUD1, OTULIN, P3H1, P3H4, PABPC1, PAFAH2, PAK1, PALLD, PAMR1, PARP1, PARVB, PAX7, PBRM1, PCGF3, PCNX1, PCSK5, PDCL3, PDE11A, PDE8B, PDE9A, PDK4, PDPK1, PFKP, PGM2, PHF21B, PHF7, PHKB, PHLDA1, PHLDA2, PHLDB1, PHTF2, PICK1, PIEZO1, PIGG, PIK3C2G, PIK3CB, PJA2, PLA2G2E, PLA2G6, PLAC9, PLBD2, PLCL2, PLD4, PLEKHH2, PLEKHS1, PLG, PLPP3, PLXNA4, PML, PMS2, PNMA6F, PNPLA3, PNPT1, PODXL, POLN, POLR1A, POLR2A, POLR2D, POLR2F, PON2, PPARG, PPARGC1A, PPARGC1B, PPFIBP2, PPM1B, PPM1E, PPP1R14C, PPP1R1B, PPP2R2C, PPP2R2D, PPP2R5D, PRDM5, PRDX6, PRG4, PRKAA2, PRKACB, PRKAG2, PRKCB, PRKCE, PRKCZ, PRKN, PRPF18, PRPF39, PRPH2, PRR12, PRR23B, PRR5, PRSS48, PRXL2A, PSEN2, PSMA7, PSMC3IP, PSORS1C1, PTBP3, PTCHD3, PTGDR2, PTGES3L-AARSD1, PTGR1, PTGS2, PTK7, PTPN9, PTPRM, PTPRN2, PWWP2B, QTRT2, RAB18, RAB30, RAB7A, RAC2, RAD23A, RAD51AP2, RAD51C, RAP1GAP, RASA3, RASGEF1A, RASGEF1C, RBBP6, RBM19, RBM20, RBM26, RBM47, RBMS2, RBPJ, RBPMS, RELL1, REM1, RER1, RETREG3, RFPL1, RFT1, RFTN1, RGS10, RHO, RHOBTB2, RING1, RNASEH2A, RNASET2, RNF103-CHMP3, RNF212, RNF213, RNF4, RNF43, RNH1, RPF2, RPGRIP1, RPH3AL, RPL27, RPL28, RPL29, RPP25L, RPS3A, RPTOR, RSBN1L, RSF1, RTL10, RTN4IP1, RUFY1, RUNDC1, RUVBL1, RYR3, S100A9, S100Z, SAG, SALL1, SAMD12, SAMD15, SAMD4A, SAMM50, SAR1B, SASH1, SAT2, SCAPER, SCARA5, SCGN, SCN10A, SCN3A, SCN4B, SCN5A, SCUBE1, SDHAF3, SEC14L3, SEC14L6, SEM1, SEMA3G, SERPINC1, SF3A2, SGMS1, SH2D4B, SH3BP1, SH3BP2, SH3D19, SHB, SHBG, SHISA9, SHISAL1, SHOC1, SIN3A, SIPA1L1, SIX6, SKA2, SLC12A6, SLC16A8, SLC16A9, SLC17A1, SLC17A4, SLC17A9, SLC1A2, SLC25A37, SLC25A48, SLC30A2, SLC35E1, SLC38A11, SLC38A12, SLC39A7, SLC4A1, SLC67A1, SLC6A16, SLC7A13, SLC8A1, SLC8B1, SLC9C2, SLCO2B1, SLCO4A1, SLFN5, SLITRK6, SLMAP, SMAD1, SMAD3, SMAD6, SMIM20, SMIM7, SMOC2, SNED1, SNRNP48, SNTG2, SNX13, SNX20, SNX29, SNX31, SOAT1, SOX10, SPAG9, SPATA31F1, SPATA31F3, SPATS2L, SPINT4, SPMAP2L, SPMIP6, SPON2, SPOPL, SPP2, SPRR2E, SPTLC2, SQLE, SQSTM1, SS18L1, SSTR3, STAB1, STAB2, STARD5, STAT3, STAU2, STK32C, STMN3, STOML1, STRA6, STUM, STX18, STX8, STYK1, SULF2, SULT4A1, SUSD1, SYCE2, SYT9, SZT2, TAC1, TAF4, TAMALIN, TANGO2, TAS1R3, TAS2R10, TATDN1, TBC1D1, TBC1D5, TBC1D8, TBCCD1, TBCK, TBX15, TBX3, TCF20, TCF25, TCF7L2, TCOF1, TDRD5, TECPR1, TENM3, TEX14, TFAP2C, TGFB1, TGIF2LY, THADA, THBS2, THOC5, THRB, THSD4, TIAL1, TIMM13, TLCD3A, TLE1, TLK1, TLNRD1, TMBIM4, TMEM106A, TMEM109, TMEM120B, TMEM125, TMEM150B, TMEM167A, TMEM175, TMEM176B, TMEM179, TMEM25, TMEM255B, TMEM266, TMEM38A, TMEM40, TMEM52B, TMEM87B, TMEM91, TMEM95, TMPRSS4, TMPRSS6, TMPRSS9, TNK1, TOM1L1, TOMM22, TOR1AIP1, TOR1AIP2, TOR3A, TP53, TP53BP2, TPX2, TRERF1, TRH, TRIB2, TRIM2, TRIM37, TRIM44, TRIM58, TRIM63, TRIM9, TRIO, TRIOBP, TRMT61A, TRPM8, TRPV5, TSN, TSPAN11, TSPAN18, TSPAN32, TSPO, TSPOAP1, TTBK1, TTC39B, TTLL11, TTLL12, TTLL9, TUBA1B, TUBB3, TUBG1, TUBG2, TXNRD2, TYW2, UACA, UBAP1, UBAP2, UBE2E2, UBE2Q2, UBE2R2, UBR4, UCHL1, UFL1, UGCG, UGGT1, UGT1A8, ULK1, ULK3, UQCC5, UQCRQ, USP40, USP42, UVSSA, VAC14, VASH2, VIPAS39, VN1R4, VPS37C, VPS53, VPS9D1, VSNL1, WASHC5, WDFY4, WDR24, WDR27, WDR33, WDR59, WDR70, WDR82, WFDC3, WFIKKN2, WNT11, WRN, WSCD1, WWC2, WWOX, WWP1, XBP1, XPO6, XRCC3, XRCC4, XXYLT1, YBX1, YTHDF1, ZBTB5, ZCCHC10, ZCCHC7, ZDHHC23, ZDHHC7, ZFP42, ZFR, ZFYVE28, ZHX2, ZMAT5, ZNF181, ZNF276, ZNF302, ZNF354A, ZNF354B, ZNF423, ZNF454, ZNF469, ZNF556, ZNF572, ZNF608, ZNF648, ZNF664-RFLNA, ZNF683, ZNF691, ZNF706, ZNF732, ZNF80, ZNF831, ZNF845, ZNRF3, ZP1
